Paper: PMC9456759
Gene lists read by software from the paper's tables and supplementary files (Rummagene). Names were converted to human gene symbols, whatever the organism studied; row order is not kept.

Column: jcm-11-05227.nxml--Pathway
Caption: and their cellular sources involved in ELS activation and organizational processes are summarized in **Table 1**  Cellular sources of the chemokines regulating ectopic lymphoid organogenesisCXCL13CCL19CCL21RANKLIL-7IL-22
Genes (6): IL7, IL22, CCL21, CCL19, TNFSF11, CXCL13
